Paper: PMC6008405
Gene lists read by software from the paper's tables and supplementary files (Rummagene). Names were converted to human gene symbols, whatever the organism studied; row order is not kept.

Column: Table_2.XLS-Sheet2-Unnamed_3
Caption: by PharmMapper. The details of the top 10 targets are described in Supplementary Table **S2**  Click here for additional data file
Genes (49): AKR1C2 ALB ANG APOA2 AR BACE1 BCHE BMP2 CA1 CA12 CA2 CASP7 CDK2 CES1 CFB CHEK1 CMA1 CYP19A1 DDX6 EGFR ESR1 ESR2 F2 FAP FKBP1A GBA1 GSTP1 HCK HSD17B11 HSP90AA1 KDR MAOB MAPK10 MAPK14 MAPKAPK2 METAP1 MMP13 MTAP NUDT9 PDE4B PGR PIM1 PNP PPIA STS TGFBR2 THRB TREM1 TTR
